Paper: PMC10952165
Gene lists read by software from the paper's tables and supplementary files (Rummagene). Names were converted to human gene symbols, whatever the organism studied; row order is not kept.

Column: EPI-64-1368-s002.xlsx-Supp_Table_1_Epilepsy_genes-Gene
Genes (919): PIDD1, ADCY5, CERS1, GRIA1, RELN, POLG, CUL4B, ATP1A3, LARS1, KCNA1, CUL3, ADAM22, KCNC1, ADARB1, TDP2, GALC, TUBB4A, HNRNPK, KCNC2, TRAPPC10, KDM6A, RARS2, EIF2B4, GPT2, PRMT7, MED17, TCF4, HTRA2, CACNA2D2, KCNJ11, CLPB, H3-3B, TRPM3, NDUFA2, PIGS, LNPK, SLC25A22, ELOVL4, HEPACAM, COG7, H3-3A, SMARCA2, SNAP25, B4GAT1, PCCA, TUBB2A, LRPPRC, CHD5, GABRB1, KCNB1, GABRD, GABRB3, SLC7A6OS, SMC1A, MTOR, GAD1, FOXRED1, HDAC8, ANKRD11, DMXL2, DLL1, HSD17B4, SYN1, ABAT, ATP1A2, CACNA1I, MAP1B, TMEM222, RANBP2, WDR45, KMT2A, NDUFS7, ZEB2, SCN8A, KANSL1, PIGP, NDUFS6, TWNK, WARS2, HEXB, CACNA1B, RAB3GAP2, TANC2, TARS2, ACOX1, ZNF526, KMT2B, KAT6A, PEX10, CTU2, GCDH, FRA10AC1, CACNA2D1, ZNF335, GTPBP2, GFAP, NSDHL, GATAD2B, COQ4, CNPY3, GRIA3, PTBP1, MOCS1, DMRTA2, OFD1, CACNA1D, TUBA1A, PTF1A, MDH1, SLC46A1, ATP5F1E, PEX13, RFT1, GPHN, WAC, EML1, ISCA1, RNASEH2A, COL3A1, STARD7, RORA, IRF2BPL, MED27, MFF, KCNQ5, STAG1, WASF1, COG8, HOXA1, AGO1, THG1L, OCRL, GPSM2, PCLO, WNK3, PUS3, KCNT1, PRDM8, RAB11B, LIG3, DAG1, CTSD, CLCN4, RYR3, RAB39B, GLYCTK, PEX6, RNASET2, EHMT1, MARCHF6, TRRAP, TSC2, EED, UFM1, EOMES, BAP1, FUT8, TBCK, KMT2D, SLC2A1, RTTN, USP18, EXOC7, ZMIZ1, NDP, HPDL, GFM1, EIF2B1, PIGW, NSRP1, TRIO, NTRK2, PDHX, SLC35A3, DOLK, SCN10A, SLC35A1, FGF12, PNPT1, ERMARD, NRXN1, ATP13A2, ALG12, DROSHA, GABBR2, RALGAPA1, PIGC, SLC45A1, CLTC, SYNGAP1, COQ9, L2HGDH, AP1G1, DYNC1H1, ETHE1, PAK1, HSPD1, SCO2, KAT8, FIG4, ATP6V0A2, GRIN2D, PACS1, SLC13A5, MT-ATP6, ASTN1, CSTB, VAMP2, DOCK7, CRADD, EFTUD2, PDHA1, TRMT10A, KIF1A, CYP27A1, HEXA, IER3IP1, KCNN2, WDR62, OTX2, UBR7, ARX, ZNHIT3, UBTF, NDUFS1, CRPPA, DENND5A, DPM1, CAMTA1, FGFR3, PDE2A, KCTD7, NDUFV1, MACF1, TSC1, SHANK3, PMPCB, NAPB, NEUROD2, PPP2CA, ARG1, AFDN, AP2M1, ALKBH8, ATP6V1A, NDUFS8, SZT2, KCNH1, TFE3, EMC1, EMC10, ACY1, MBD5, DPYD, BSCL2, RAB3GAP1, AP4B1, HERC2, CCND2, GABRA4, CNNM2, NSD1, SPR, PPFIBP1, SETD1A, COG6, NARS1, TGIF1, SLC6A1, TSEN2, PRRT2, ANKRD17, PIGF, SNX27, SNAP29, NDUFS4, CDK13, ADAT3, ARSA, MCPH1, BPTF, HPRT1, TBCD, PHF21A, RALA, NARS2, OTUD5, P4HTM, PEX7, PPP2R1A, PUM1, PGAP3, FAR1, SHH, TBX19, BICD2, ADGRL1, POLR3B, ARF1, CSNK1E, TK2, PIGT, TANGO2, PPIL1, PTPN23, DCX, GNB1, GABRA2, BRAF, NDUFAF2, ALG3, SCARB2, B3GALNT2, TAF8, PPP2R5D, GRIN2B, ALDH7A1, PIGH, SYNJ1, PLXNA1, TSFM, WDR26, HNRNPR, NSF, HCFC1, EEF1A2, NF1, FGF13, SNIP1, ALG8, RAC3, SLC38A3, KARS1, ADAR, SAMHD1, C19orf12, GABRB2, NDUFAF5, ATRX, TSEN54, TNK2, CDKL5, RNF13, GNB5, YIPF5, CDC42BPB, TMEM70, SUCLG1, SETD5, TSEN15, SEMA6B, SMARCA4, PI4K2A, GAMT, TMEM106B, KCND2, SACS, AMPD2, FKRP, ABHD16A, GRIN2A, WASHC4, VPS4A, TLK2, GMPPA, VLDLR, TBC1D2B, TBC1D24, HACE1, PLK1, MADD, RMND1, NALCN, SCAF4, GOT2, ATP2B1, PTCH1, COX15, POMT1, KCNQ3, COQ2, DHX16, KIF5C, AFG2A, ATP6AP2, ASPA, TRAPPC4, DHPS, TRAK1, TIMM50, STX1B, SLC32A1, COG4, PGAP2, GOSR2, PAK3, CPSF3, ALDH5A1, MT-ND3, RHOBTB2, DPM2, CCDC88A, TAOK1, PSAT1, DNM1L, CCDC22, ATP6V0A1, NEDD4L, UGGT1, PGK1, PRODH, NDE1, AMT, DBT, NRAS, VARS1, ALG6, ITPA, TUBB3, CACNA1E, JMJD1C, HNRNPU, SLC25A12, PRIMA1, KCNA2, NBEA, ZIC2, LSS, FKTN, NCDN, ALG13, PEX2, ALDH3A2, EIF2B2, CARS2, PCCB, AFG2B, DHCR24, DLG4, ATP5PO, MOCS2, SUCLA2, CHRNA4, CIC, TSEN34, TRIM8, HID1, SLC1A4, ATN1, MTR, UGP2, CHD3, TUBG1, LGI1, TNPO2, GRM7, RERE, MPDU1, PIGU, LIAS, FA2H, FDFT1, SLC16A2, MFSD8, NDUFAF4, MINPP1, SERPINI1, ALG11, HRAS, ALG14, QDPR, NPC2, DDC, CACNA1C, SCO1, CPLX1, CDK5, SURF1, SCAMP5, FBXO28, CAMK2B, NEXMIF, PIGQ, LMNB2, GCH1, PRPF8, GLUL, CLN6, PLXNC1, IARS2, AMACR, SGSH, PLA2G6, PDCD10, NEU1, YIF1B, IKBKG, SIX3, WDR37, CCDC88C, PIK3CA, HLCS, BCKDHA, NAGLU, ATP6V0C, DEPDC5, MBOAT7, GLS, VARS2, RPIA, FOLR1, KRIT1, PANK2, MAST1, LAMC3, NUP214, RTN4IP1, PIGM, DEGS1, MTHFS, PIK3R2, PTS, KAT5, CUX2, ACTL6B, PLPBP, GMPPB, SMARCB1, SETBP1, FUCA1, PCDHGC4, GCSH, PEX1, PAFAH1B1, AIMP1, IQSEC2, RAB18, TUBA8, PEX5, PSPH, CLN5, IFIH1, FH, ZSWIM6, CSF1R, GABRA1, EIF3F, RPS6KA3, CREBBP, DYRK1A, SPTBN1, SLC39A8, SATB2, GRIA2, MOGS, OTUD6B, HCCS, RUSC2, GLDC, FRRS1L, ECM1, KCTD3, SPTAN1, SLC25A1, EIF2AK2, RNASEH2B, CEP85L, TUBGCP2, CSNK2A1, SCN1B, RXYLT1, KATNB1, NACC1, PHGDH, NOVA2, EIF2B5, NRROS, PRNP, FOXP1, ADNP, KMT2E, ASH1L, MED13L, GATM, PLCB1, MEF2C, NPRL3, NR2F1, ST3GAL5, ALPL, AUTS2, PCDH19, AFG3L2, PIGB, PPP3CA, RORB, CAD, HAX1, RAB11A, IDH2, PARP6, GNAI1, PSAP, DHFR, SLC6A8, UMPS, PARS2, PEX12, LMBRD2, TRMT1, UBE2A, DPAGT1, DNM1, WDR45B, VPS11, PLAA, COL4A2, TUBGCP6, ARID1B, SCN3A, PURA, AKT1, NHLRC1, NPRL2, TPP1, CSNK2B, COQ8A, ALG2, PCDH12, CP, KDM5A, SIK1, DNAH14, SEPSECS, APC2, NR4A2, POMK, SLC9A6, ASAH1, SLC1A2, TUBB2B, SCN1A, TREM2, SYNE1, AKT3, UGDH, FBXL4, XPR1, C2orf69, MMACHC, RNASEH2C, CCM2, BCKDK, GNAO1, KDM5C, COL18A1, DHDDS, CACNA1A, HCN2, HIVEP2, ZMYND8, SMARCE1, TRAPPC6B, NECAP1, PAX6, HECW2, POGZ, ITGB4, PAH, KCNJ10, CLN3, OPHN1, SPTBN4, PNKP, SON, HNRNPH2, CSTA, TRAF7, DIAPH1, TBC1D20, EPG5, CELF2, CASK, FOXG1, FLNA, ARFGEF2, LMX1B, PIGV, EXT2, COL4A1, PLP1, DOHH, FARS2, ADSL, STXBP1, AP3D1, TRAPPC12, UBE3A, VPS13A, GLI3, NDUFA6, NDST1, GLUD1, BCS1L, GSS, WWOX, RAI1, ASPM, ATP7A, EARS2, SMS, ZDHHC9, TMX2, DEAF1, PIGO, NDUFAF3, UBAP2L, POLG2, GRN, NPC1, GABRG2, TRIT1, BCKDHB, AFF3, EXOSC3, CACNA1G, ZNF142, TIAM1, YWHAG, POMGNT1, FBXO11, SRCAP, MLC1, KMT5B, WDFY3, GRIN1, MANBA, SLC12A5, COQ6, ATP6V1B2, FASTKD2, PDSS2, EIF2S3, CHD4, CTNNA2, PACS2, PIGL, DYNC2H1, ATAD1, SUOX, PNPO, FCSK, FZR1, TPK1, DNAJC6, ARID1A, LARGE1, ARHGEF9, MAST3, HCN1, PHF6, PINK1, CHRNB2, NDUFS2, KIF5A, TRIP12, MCM3AP, ROGDI, OSGEP, NDUFA1, GLB1, ARV1, ATP5F1A, UFSP2, UNC80, CLCN3, COX10, CTSF, EPM2A, TNRC6A, KCND3, CYFIP2, RAPGEF2, PIGA, SERAC1, SATB1, NUS1, CNKSR2, CC2D2A, AGMO, TUBB, CPT2, D2HGDH, ATP1A1, CCDC186, ATP5MC3, GABRA5, STEEP1, TMTC3, AP3B2, PMM2, PCYT2, KCNK4, TBL1XR1, NUBPL, TREX1, IBA57, THOC2, ARFGEF1, CHKA, GRIA4, KIFBP, EIF2B3, AARS2, MTHFR, UBA5, PTEN, CHD2, GM2A, ALG1, NDUFA10, PEX19, SMARCC2, KIF2A, STRADA, TBC1D7, ASXL3, LAMA2, KCNT2, ST3GAL3, SAMD12, POMGNT2, PIGK, EEF1B2, ASNS, ECHS1, CDK19, PRUNE1, MECP2, MAP2K2, GALNT2, PEX3, SLC5A6, BLTP1, MED12, PEX26, CHD1, SDHA, TET3, SUMF1, ADGRG1, PIK3C2B, BTD, MAP2K1, GABRA3, RNF113A, DHX30, YEATS2, AARS1, ZMYND11, SETD1B, LYST, BRAT1, BOLA3, SCN2A, OCLN, PIGG, ZBTB18, GTPBP3, CHRNA2, PAK2, PET100, MAF, PPT1, ACTG1, KDM4B, STAMBP, PHACTR1, JARID2, ALG9, INTS8, BCAS3, HMGCL, SLC19A3, CNTNAP2, NGLY1, ADPRS, PIGN, GPAA1, BCL11A, TAF1C, DDX3X, SOX11, DNAJC5, MDH2, POMT2, SLC35A2, CENPF, GBA1, RRM2B, KPTN, AGA, C12orf57, ACTB, KCNMA1, NDUFA11, OXR1, DCHS1, GRIK2, OGDHL, LIPT2, MMADHC, KCNQ2, CAMK2A, WDR73, TRPM6, QARS1, CLN8, MYT1L

Column: EPI-64-1368-s002.xlsx-Supp_Table_1_Epilepsy_genes-Ensemble_ID
Genes (908): FGF12, ERMARD, NBEA, ALDH3A2, AKT3, SMARCE1, CACNA2D1, ATP5PO, LIPT2, BOLA3, SEMA6B, MED12, POLG2, NDUFA2, MDH1, TRAF7, ARHGEF9, POMT2, KAT8, SLC6A8, GABRB3, RTN4IP1, FH, TNRC6A, PAH, GABRB1, CIC, DHDDS, RAB39B, MDH2, MFF, YIF1B, PAK2, FGFR3, SHANK3, KDM5A, SON, NCDN, SATB1, APC2, PMPCB, RNF13, ZNF526, GRIN1, OTX2, ANKRD11, HNRNPU, ZEB2, PIGN, ALKBH8, PLA2G6, ALG14, PTEN, TRMT1, PIGO, INTS8, DENND5A, GCH1, CYP27A1, STAG1, PGAP3, CACNA1B, SLC19A3, PDHA1, UGP2, CSNK1E, TFE3, ADAM22, SLC35A3, ADCY5, OFD1, EIF2B5, GFAP, MTOR, ADGRL1, BCAS3, HCCS, PCCB, SETD5, DBT, WASHC4, L2HGDH, HNRNPK, MECP2, GPSM2, GRIA3, PMM2, CSNK2A1, TSFM, CDK5, PLK1, SOX11, GRN, D2HGDH, EIF2B1, SLC45A1, SLC13A5, ZMYND8, DDX3X, TDP2, ASPM, SCO1, FCSK, ATP5MC3, ATP7A, PIGT, WAC, TPP1, RPIA, TUBB2A, GLB1, TBCD, KAT5, PEX10, COX15, KCNH1, DCHS1, KCNC1, PRODH, DYNC1H1, CHD2, EMC1, PNKP, TRAK1, AARS1, CAMTA1, TAOK1, NDST1, TUBA1A, SPR, BPTF, YEATS2, PPP2R5D, JARID2, ATP6V0C, YWHAG, NUS1, KCND2, MMACHC, LRPPRC, UNC80, PLCB1, MBD5, GAD1, NRROS, PCLO, DPYD, MTR, CERS1, CHRNB2, GABRG2, TIAM1, PIGB, PARP6, KCNA2, TMTC3, SACS, RTTN, ECHS1, SYNE1, SCN10A, VPS11, USP18, POMGNT2, EXT2, SLC25A22, SETBP1, SIX3, KCNQ2, MEF2C, LNPK, RAI1, AP3B2, ATP5F1A, WNK3, NRXN1, PIGF, ADSL, PPT1, GRIA1, FOLR1, C12orf57, NDUFAF2, DMRTA2, TMEM70, EMC10, PPP2R1A, RNASEH2B, SMS, ZMIZ1, TRPM3, ATP6V1A, PRMT7, TUBA8, PANK2, TSEN2, PDE2A, AFF3, WDR73, ACTL6B, EXOC7, DMXL2, NDE1, RUSC2, KIFBP, PRPF8, TNK2, STEEP1, AFG2A, PSPH, AGMO, PRIMA1, KCNJ11, NDUFS1, SUCLA2, PEX19, SYN1, SMARCA4, SMARCC2, FZR1, DIAPH1, ASH1L, NHLRC1, SLC2A1, CPLX1, CYFIP2, BLTP1, PGK1, CTU2, TUBGCP2, KAT6A, PTS, IBA57, KCNT1, SLC16A2, VAMP2, PURA, MED27, B3GALNT2, PIDD1, SCN1A, ARV1, MAP2K2, MAST1, BRAT1, TBC1D20, IDH2, GPHN, ITGB4, PTF1A, GLDC, ADAT3, FDFT1, ZIC2, TBCK, PIGC, ACOX1, WDFY3, GABRA1, FRRS1L, LARS1, CCM2, IFIH1, GAMT, CCDC22, GOSR2, RAC3, TRAPPC6B, NPC1, TRRAP, NEU1, NR4A2, TREX1, DLG4, ADNP, FOXG1, TARS2, CRADD, ALPL, POMK, COQ8A, CPSF3, FKTN, CRPPA, RORA, DNM1, EXOSC3, DHPS, GFM1, QARS1, ALG13, GBA1, SNX27, ITPA, PCDH19, HID1, AFG2B, WASF1, SDHA, AIMP1, GMPPA, ZSWIM6, KCND3, ASPA, ATP1A1, SLC12A5, HSD17B4, B4GAT1, KCNQ5, PINK1, PIGM, SLC39A8, PHGDH, ARID1A, RNASET2, ALG11, AFG3L2, TBC1D24, PCYT2, GABRA2, ALG12, CARS2, GABRA4, LSS, HCN1, NECAP1, PIGP, SLC25A1, TANGO2, COG8, PIGH, EML1, JMJD1C, SUMF1, PEX26, GLYCTK, WARS2, PIGU, PHF21A, GCDH, GPAA1, VPS4A, CLN5, DYRK1A, TAF1C, PIGG, HCFC1, HPDL, PIGK, ELOVL4, QDPR, EPG5, GRIA2, RMND1, ANKRD17, KCNC2, MPDU1, ASAH1, KCNQ3, NEXMIF, NDUFAF4, NDP, SLC32A1, HPRT1, AUTS2, UGDH, WDR62, RERE, PRDM8, PRRT2, DOLK, SLC1A4, TRIT1, SCN2A, KCTD7, RXYLT1, CTSD, BICD2, HOXA1, SMARCA2, ASTN1, GNAO1, PACS1, LMBRD2, NDUFAF3, RAB11A, EIF2S3, ADAR, TSC2, KIF1A, EEF1B2, IARS2, TSC1, NRAS, DEAF1, CC2D2A, KCNN2, CAMK2B, DHCR24, BCS1L, NDUFS2, WWOX, SCAMP5, RALGAPA1, BRAF, PLXNA1, NDUFV1, ATP1A2, DLL1, ABAT, TRAPPC10, POGZ, DOCK7, ALG2, CSTB, NF1, SLC5A6, H3-3B, KATNB1, SNAP25, FA2H, ARFGEF1, STRADA, PEX13, AMACR, GALNT2, C19orf12, NUP214, OPHN1, TUBB4A, MACF1, KIF5C, PIGA, HACE1, PIK3R2, NAGLU, TIMM50, KMT2A, KCNB1, GABRA3, PLPBP, NAPB, EIF2AK2, NSF, MAST3, EIF2B2, DNAH14, PAFAH1B1, CLCN3, KRIT1, UBA5, PEX2, RORB, STXBP1, ARSA, SZT2, LGI1, RALA, ATP6V1B2, ACTB, OGDHL, ATP5F1E, NPC2, DEGS1, CCDC88C, NDUFA6, HNRNPR, SMARCB1, POLG, FBXL4, ALG9, COQ6, RNASEH2A, HNRNPH2, SAMHD1, NDUFA11, PUM1, KMT2E, CDC42BPB, TMX2, FLNA, ATP6AP2, PIK3C2B, TBC1D2B, KCNK4, SLC9A6, KMT5B, SNAP29, MTHFR, SCN8A, RAPGEF2, SMC1A, COL4A2, GABRA5, COQ4, EIF3F, DDC, PNPT1, ZNF335, TET3, PCDH12, TSEN54, ALDH5A1, DNM1L, MAP1B, ZMYND11, PET100, MBOAT7, PAK1, FRA10AC1, GNAI1, SLC46A1, NDUFAF5, TUBG1, HCN2, NDUFS8, DNAJC6, NPRL3, PIGL, KPTN, EARS2, ACY1, DYNC2H1, PNPO, CACNA1E, THOC2, MCM3AP, PHACTR1, ATP1A3, TSEN15, SYNGAP1, SPTBN1, CDK13, CACNA1I, NSDHL, SIK1, DPM2, H3-3A, TANC2, CTNNA2, DPAGT1, GOT2, BCKDK, MED17, EOMES, DNAJC5, CDK19, PPFIBP1, HMGCL, SHH, CHD5, COG4, MFSD8, KCTD3, GATM, TGIF1, POMT1, SCN3A, NDUFA10, RARS2, HEPACAM, CLTC, YIPF5, ST3GAL3, EHMT1, MLC1, CHKA, PSAT1, AP3D1, CCND2, TRAPPC4, MMADHC, ASXL3, TAF8, SERPINI1, HTRA2, CNNM2, DHFR, RNASEH2C, CLN8, CLPB, UGGT1, PRNP, PEX5, CCDC88A, VPS13A, CTSF, ALG6, CELF2, GLUD1, GALC, ATAD1, BCL11A, CP, GSS, TUBB, OXR1, SLC35A2, GLS, CNTNAP2, WDR45, GRIN2D, SYNJ1, TWNK, CACNA1C, NDUFS4, SCAF4, COL4A1, TRIO, PCCA, KMT2D, AKT1, NARS1, ATP2B1, COL3A1, NUBPL, GTPBP3, AMPD2, COQ2, ATN1, DEPDC5, EIF2B3, DCX, RAB11B, BTD, GABBR2, CACNA1A, SPTAN1, AARS2, RANBP2, CUX2, CNPY3, CACNA2D2, GRIK2, OCRL, VARS1, DAG1, MADD, NDUFA1, GNB1, LYST, GRIN2B, UBE2A, NEDD4L, AGO1, KIF2A, FAR1, LIAS, SEPSECS, KDM5C, GNB5, HECW2, COG6, CUL3, SGSH, CHD3, PDSS2, AGA, HAX1, HIVEP2, PEX6, GABRD, CEP85L, COG7, PAK3, SPTBN4, LMNB2, MTHFS, ATP6V0A2, RPS6KA3, CHD4, HLCS, BCKDHA, TLK2, NOVA2, KDM6A, PTCH1, CLN6, PRUNE1, ISCA1, CAD, ARID1B, PCDHGC4, ALG8, GLUL, COQ9, CHRNA2, XPR1, KANSL1, PTPN23, STAMBP, CLCN4, AFDN, AP1G1, OSGEP, KCNJ10, GPT2, NR2F1, AP2M1, SLC7A6OS, CHD1, FUCA1, PGAP2, PDCD10, CASK, GCSH, KCNMA1, SLC1A2, GMPPB, SETD1A, RAB3GAP2, CAMK2A, TBX19, RNF113A, MOGS, GABRB2, EPM2A, MCPH1, TUBGCP6, MOCS2, KCNT2, PARS2, FOXP1, ZDHHC9, IQSEC2, PPP2CA, PEX7, OTUD5, POLR3B, NDUFS7, ECM1, KARS1, NTRK2, FBXO28, KIF5A, TRAPPC12, ALDH7A1, TPK1, STARD7, STX1B, GRIN2A, GATAD2B, UFM1, PTBP1, DOHH, UBR7, TUBB2B, PAX6, TRIM8, AMT, TRMT10A, HDAC8, PPP3CA, PHF6, FGF13, ALG1, ABHD16A, ADARB1, RRM2B, ALG3, SRCAP, PLAA, MAP2K1, SAMD12, GM2A, NARS2, RFT1, NSRP1, EED, HEXA, ZNF142, ACTG1, SCN1B, PIGQ, ARF1, NEUROD2, PI4K2A, UFSP2, BAP1, CCDC186, WDR37, ADGRG1, RHOBTB2, TRPM6, TMEM106B, MOCS1, SURF1, PPIL1, TMEM222, EIF2B4, PLP1, PIGV, FASTKD2, GRIA4, BSCL2, NDUFS6, CUL4B, PEX1, ATRX, CACNA1D, FBXO11, CHRNA4, EFTUD2, CSF1R, NACC1, LARGE1, UBE3A, CSNK2B, TK2, ZBTB18, ASNS, SETD1B, VLDLR, RYR3, HRAS, CREBBP, UBTF, LIG3, HSPD1, DHX30, FARS2, WDR45B, RELN, SERAC1, DHX16, POMGNT1, THG1L, CACNA1G, CSTA, GRM7, C2orf69, PDHX, NSD1, SUCLG1, DROSHA, COX10, MAF, CNKSR2, MINPP1, PSAP, TSEN34, GTPBP2, LAMA2, TBL1XR1, CENPF, SLC35A1, BCKDHB, FOXRED1, AP4B1, CDKL5, TCF4, LAMC3, FUT8, SNIP1, ATP13A2, MANBA, PIGS, UMPS, P4HTM, KDM4B, PACS2, ARFGEF2, NPRL2, ROGDI, EEF1A2, MARCHF6, RAB3GAP1, SLC25A12, OTUD6B, DPM1, FIG4, HEXB, LMX1B, ARG1, MED13L, OCLN, NALCN, SATB2, ETHE1, UBAP2L, PIK3CA, COL18A1, ATP6V0A1, KCNA1, ADPRS, TRIP12, FKRP, PLXNC1, PEX12, ARX, ST3GAL5, TNPO2, CPT2, SLC38A3, GLI3, RAB18, SUOX, PUS3, HERC2, TREM2, VARS2, IRF2BPL, MYT1L, SLC6A1, PEX3, WDR26, NGLY1, SCARB2

Column: EPI-64-1368-s002.xlsx-Supp_Table_2_Excluded_genes-Gene
Genes (178): COG5, HCN4, FGD1, MICAL1, PCNT, HYCC1, HDAC4, CPA6, NT5C2, SCN9A, PEX14, AIFM1, KCNH5, KCNH2, SHOC2, ATPAF2, TH, MCOLN1, YY1, CRH, CPAP, DPYS, BUB1B, DARS1, CACNA1H, LMNB1, PRICKLE2, IDS, CHRNA7, CEP290, MT-ND2, CCL2, ATP2A2, VPS13B, TAF1, PRUNE1, ADRA2B, AP4S1, COX6B1, KRAS, RBFOX3, GLRB, SLC25A15, KIFBP, HTRA1, LNPK, NDUFAF6, RARS1, FDX2, CASR, HPD, NKX6-2, HGSNAT, ETFA, SRGAP2, SCN5A, PNKD, AHI1, STIL, RPGRIP1L, SCN4A, HIBCH, DHCR7, GUF1, AP4E1, PYCR2, MT-ATP8, CACNB4, PC, SDHAF1, SPRED1, MAPK10, TSPYL1, BRD2, SLC6A5, STX1A, ZFYVE26, MT-ND1, STAG2, RNF216, NTNG1, CBL, MT-CO1, KCNV2, RBFOX1, AUH, SLC6A19, MT-ND4L, STXBP2, KPNA7, ME2, COA7, ETFDH, SGCE, CERT1, LYRM7, NDUFS3, GNS, FASN, PTPN11, TACO1, CILK1, NIPBL, SLC17A5, B4GALT1, ETFB, POLR3A, PRICKLE1, TTC19, CC2D1A, EPRS1, CTSA, EMX2, HSD17B10, GNE, EFHC1, GLI2, MT-ND6, PEX16, LBR, TBX1, ARSB, GFM2, NAGA, ALDH4A1, DARS2, SLC25A19, SLC1A3, MT-ND5, SLC4A10, CTNNB1, SSR4, MARS2, NOTCH3, GPC3, SOX10, NPHP1, ATIC, MGAT2, GNAQ, MRPL44, SLC35C1, ABCC8, MTFMT, COA8, SYP, MT-ND4, HTT, GOLGA2, KCNAB2, ADGRV1, GLRA1, NFU1, ANK3, PQBP1, CTC1, CDK9, TMEM67, MIPEP, SLC25A42, MT-CYB, GJC2, ABCD1, AP4M1, SMC3, PITRM1, CNTN2, TBCE, CLCN6, ARHGEF15, ARL13B, CLCN2, DLD, MT-CO2, ABCA2, MAGI2, MT-CO3, SCP2

Column: EPI-64-1368-s002.xlsx-Supp_Table_2_Excluded_genes-Ensemble_ID
Genes (163): ABCA2, GNE, ABCD1, PRICKLE1, RARS1, PEX16, NDUFAF6, GNAQ, GUF1, ARSB, HGSNAT, ATPAF2, HCN4, GJC2, CRH, GPC3, ZFYVE26, GFM2, CTC1, MRPL44, NFU1, CLCN2, CEP290, AHI1, ARL13B, HYCC1, ETFA, TSPYL1, CPA6, KCNH2, AP4S1, ABCC8, KCNAB2, CC2D1A, SYP, GNS, PEX14, MGAT2, PCNT, TAF1, DHCR7, ME2, HTT, TACO1, MTFMT, PITRM1, SLC25A19, KCNV2, RBFOX1, STIL, NIPBL, KPNA7, GLRB, ADGRV1, KRAS, AP4E1, CTSA, EFHC1, MAPK10, DPYS, NDUFS3, TMEM67, CDK9, ATP2A2, CERT1, PRICKLE2, HPD, FDX2, NTNG1, SLC6A19, HTRA1, STXBP2, CASR, GLI2, COX6B1, PC, TTC19, RBFOX3, CTNNB1, CBL, GOLGA2, PTPN11, LYRM7, SSR4, HIBCH, CHRNA7, SDHAF1, PYCR2, POLR3A, CACNB4, TH, COA7, SLC25A42, LBR, DARS2, SMC3, ANK3, MCOLN1, HDAC4, DARS1, MICAL1, ALDH4A1, NOTCH3, EMX2, HSD17B10, SGCE, STAG2, SLC17A5, NKX6-2, COA8, SLC35C1, SOX10, ETFB, VPS13B, TBX1, ATIC, B4GALT1, CCL2, NAGA, FASN, NPHP1, COG5, BRD2, ETFDH, MARS2, SLC4A10, AUH, MAGI2, SCN5A, ARHGEF15, SLC25A15, SLC1A3, SLC6A5, MIPEP, STX1A, LNPK, PQBP1, KCNH5, SHOC2, CACNA1H, BUB1B, RNF216, SCN4A, FGD1, CILK1, SPRED1, CLCN6, NT5C2, LMNB1, AP4M1, SCN9A, SCP2, GLRA1, EPRS1, PNKD, YY1, AIFM1, CPAP, RPGRIP1L, DLD, PRUNE1, CNTN2, IDS

Column: EPI-64-1368-s002.xlsx-Supp_Table_3_References-Gene
Genes (45): SCN1A, TSC1, TBC1D24, KCNQ3, GABRG2, CHD4, HCN2, CHRNA4, GABRA1, VPS13A, PRRT2, GRIN2A, HCN1, CACNA1A, SCN8A, TSC2, NPRL2, KCNQ2, SLC2A1, CNKSR2, CHRNB2, LGI1, PIK3C2B, CHD2, NPRL3, RELN, DEPDC5, KCNC2, CUX2, PRIMA1, SLC32A1, SCN1B, CHRNA2, KCNT1, GABRD, SCN2A, GABRB2, SLC6A1, ARHGEF9, PCDH19, KCNA2, RORB, STX1B, GABRA5, SYN1
